Paper: PMC13562175
Source: Rummagene, which extracts columns of genes from supplementary tables. Genes are given as human symbols even where the study used another organism, and not in the table's order.

Column: v1.xml-Table_1-Epi25_Gene
Genes (90): ALDH5A1 ALG13 ARHGEF9 ASAH1 ATP1A2 ATP1A3 CASK CDKL5 CERS1 CHD2 CHRNA2 CHRNA4 CHRNA7 CHRNB2 CNKSR2 CNTNAP2 COL4A1 CSTB CTSD DEPDC5 DNM1 DYNC1H1 EEF1A2 EPM2A FOLR1 FOXG1 GABRA1 GABRB3 GABRD GABRG2 GNAO1 GOSR2 GRIN1 GRIN2A GRIN2B HCN1 HDAC4 HNRNPU IQSEC2 KCNA1 KCNA2 KCNB1 KCNC1 KCNJ10 KCNQ2 KCNQ3 KCNT1 KCTD7 LGI1 MECP2 MEF2C MFSD8 NHLRC1 NRXN1 PCDH19 PIGA PIGO PIGT PLCB1 PNKP PNPO POLG PPT1 PRICKLE1 PRRT2 PURA RELN SCARB2 SCN1A SCN1B SCN8A SIK1 SLC12A5 SLC13A5 SLC25A22 SLC2A1 SLC35A2 SLC6A1 SPTAN1 ST3GAL3 STX1B STXBP1 SYN1 SYNGAP1 SZT2 TBC1D24 TPP1 WDR45 WWOX ZEB2
